Paper: PMC7067879
Source: Rummagene, which extracts columns of genes from supplementary tables. Genes are given as human symbols even where the study used another organism, and not in the table's order.

Column: 41598_2020_61356_MOESM4_ESM.xlsx-Protein_summary-Unnamed_2
Caption: – CD33, CD93, CD99; intermediate – ALCAM; non-classical – ICAM2, CD97, SELPLG (Supplementary Table **S3**)  Supplementary table 3
Genes (17): CD33, ITGB2, ICAM2, CD44, ITGA5, SELPLG, SPN, LTB4R, CD99, ICAM3, BSG, CR1, CD93, SLC6A6, SIGLEC10, TSPAN14, ALCAM

Column: 41598_2020_61356_MOESM4_ESM.xlsx-Protein_summary-Unnamed_3
Caption: – CD33, CD93, CD99; intermediate – ALCAM; non-classical – ICAM2, CD97, SELPLG (Supplementary Table **S3**)  Supplementary table 3
Genes (14): ALCAM, ADGRE5, ITGA5, ICAM2, CR1, SIGLEC10, ITGB2, LTB4R, CD93, BSG, CD33, ICAM3, SPN, CD99

Column: 41598_2020_61356_MOESM2_ESM.xlsx-S1A-Gene_Symbol
Caption: membrane’, ‘extracellular’ or with a short Gene Ontology term as previously described13,14 (Supplementary Table **S1d**)  Supplementary table 1
Genes (427): ABCC1, THBD, CEMIP2, CD101, SLC26A2, GLIPR2, NT5E, HLA-DRA, ADGRE2, FN1, NEO1, CCR2, MILR1, MCCC1, YWHAZ, HLA-DRB1, RPS3, ITGA2, DCBLD1, SIGLEC5, IFNGR1, ORAI1, FGR, SCARB1, LILRB1, CD33, LDHA, COL6A1, GYPC, LILRA5, ATP1B3, SERPINF2, RPL5, SLC44A2, PCBP3, FCGR1A, ITGA3, FCER1G, LRRC25, FCAR, FBLN1, HSPD1, EVI2A, AHNAK, ITGB1, EVI2B, ADAM9, CD55, ANXA6, IL17RA, RCC2, ITGB5, SERPINA6, P2RX7, SERPINA1, CD63, CD99, ATP5F1C, P3H1, RPS14, ACACA, FETUB, SLC2A1, TSPAN14, CDH13, YTHDF3, SLC12A6, GLG1, ITGAV, ICAM2, MME, TF, ALCAM, SIRPB2, PRKCB, IGF1R, CLDND1, GNAI3, OSCAR, ICAM3, LILRB2, PDIA3, SDF4, KNG1, TFRC, ABCC4, SLC12A4, STAB1, CLEC12A, PRNP, CD38, APOA2, ADCY7, SERPINH1, CACNA2D1, STEAP4, SORT1, RPN1, INSR, TMC6, THBS1, L1CAM, ITGAL, PILRA, ATP2A2, CAT, IL1RAP, C19orf38, SLC7A5, TMEM119, FGL2, RECK, ITGA4, LMNA, ANPEP, ATP1A1, COL6A3, VIM, RAB5C, FLNA, ERP44, SCARB2, SLC2A3, ITGAM, PTAFR, SLCO3A1, LRP1, SLC43A2, ICAM5, SLC46A2, ICAM1, SEMA4A, TUBB4B, ANXA11, CDH4, CD37, GPR84, AHSG, PLXNB2, SLC38A2, VCP, SIGIRR, ITGA5, SELPLG, CLPTM1, HSPA5, CDC50A, SLC26A6, CD300LF, H2AC18, ATP5F1A, STX11, PECAM1, CDCP1, CLEC4A, SLC25A31, MOXD1, CD74, STT3A, KIRREL1, PLXND1, PCCA, RFTN1, CD36, FAP, NRP1, F11R, CD53, EEF2, ST14, CXCR1, ACTB, TREM1, ERP29, SLC4A7, SIGLEC9, ENPP1, STXBP3, HSPA9, SERINC1, CD151, CCT8, CEACAM4, TLR4, HSP90AB1, LY96, STK10, LGALS1, MSN, C4B, EPHB2, SNTB2, SIRPA, ADGRE3, ITGA11, BST1, CD300A, HLA-DRB5, GNAI2, ACTC1, RPS20, PLXNA1, FAS, NEGR1, TUBA1B, PLEC, CPM, JAML, SLC12A2, VNN2, ADGRE1, FPR1, CXCR2, APOC3, ITGA2B, IGSF6, CR1, TLR5, PVR, BSG, SLC6A6, GBA1, ANXA2, YWHAE, IL2RG, SEMA7A, PPIB, ANXA1, CD248, MCEMP1, ITGB7, TENM3, GGT1, UBC, CD163, SLC19A1, ITGB2, CYBB, PLXDC2, SLC4A2, MYH9, SLC8A1, PSAP, SLC9A6, FKBP9, TICAM2, HYOU1, HLA-A, SLC1A4, ITGA1, ITGB3, SLC29A1, NPC1, ITGA6, KPNB1, FPR2, PDGFRB, CD14, NOMO2, LILRB3, CSF2RA, SPINT2, NPM1, TGOLN2, SLC2A9, TPCN1, LY75, HP, IL27RA, FCER1A, SLC9A1, SUSD1, LASP1, TNFRSF1B, EMB, CD276, IL13RA1, CD244, SIGLEC14, CD82, PTPRE, HLA-E, SLC43A1, CD86, PLPP3, LTB4R, H3-4, ACTN1, ENG, TRPV2, GP5, GAPDH, HBB, SEMG1, H2BC18, SEMA4D, VNN1, SLC7A1, LILRB4, PRKCSH, LAMP1, HNRNPK, FCGR2A, PTK7, PLP2, C1RL, ENTPD1, HSPA1B, ANO6, ATP1B1, CD2, SIGLEC7, IGF2R, MFGE8, PACC1, SPN, ITGAX, S100A6, PPIA, EGFR, HSPA8, ADAM15, MEGF9, NUCB1, FKBP10, LRG1, PGLYRP2, SIGLEC10, LAIR1, LYZ, MCAM, SLC40A1, SLC43A3, HSPE1, CD6, RAC2, TNFRSF10C, YWHAQ, CALR, P4HB, VSIR, LILRA6, PKM, VCAN, MPO, HNRNPA2B1, CD44, HSP90AA1, SLC39A10, CP, PRDX1, RPL30, SLC25A3, HPX, GPR183, CALU, CSPG4, EEF1G, TXN, SLC39A14, ATRN, MET, AFM, RPS3A, TPBG, CD59, RNF149, MRC2, SERPING1, BTN2A1, HLA-C, FAM234A, AZGP1, CLEC5A, CD58, NCSTN, APOD, PTPRJ, CD93, DPP4, H1-5, HSP90B1, S100A4, MMP15, FMNL1, CD109, CANX, TLR2, ANXA5, C5AR1, SLC12A7, SLC30A1, PTPRC, PC, CD46, A1BG, CD47, ADAM10, BST2, PDIA4, PTPRA, PLXNC1, CD200R1, APOH, SLC44A1, SLC3A2, SLC1A5, NECTIN2, ANTXR2, SIRPB1, HLA-B, LNPEP, ACE, M6PR, FCN1, ADAM17, COL1A1, CD48, TLN1, VASN, ALPL, DAG1, ROBO1, HCK, PLAUR, NPTN, NECTIN3

Column: 41598_2020_61356_MOESM2_ESM.xlsx-S1B-Gene_Symbol
Caption: membrane’, ‘extracellular’ or with a short Gene Ontology term as previously described13,14 (Supplementary Table **S1d**)  Supplementary table 1
Genes (360): PACC1, S100A6, AFM, SLC2A1, SLC30A1, APOC3, SLC29A1, POF1B, ATP5F1C, ICAM3, ICAM2, CD36, COL1A1, TXN, HSPA1B, PODXL2, HSP90AA1, OSCAR, CEMIP2, RPL30, S100A11, HLA-E, CP, ITGB5, RPL13, STAB1, PLXNB2, BSG, JCHAIN, SLC8A1, CLEC12A, NECTIN2, HLA-DRB5, CD55, LRG1, CD44, CSF2RA, PCDH17, PTPRJ, CADM4, HCK, HSPD1, KIRREL1, ANXA2, PROCR, DDR2, ITGAX, H1-5, SLC12A7, ENO1, ITGAL, TGOLN2, PTPRF, FCGR3A, ACTB, BST2, PIEZO1, ATP5F1A, HSP90B1, TPCN1, ERP44, MRC2, PTPRC, SLC38A2, SLC4A2, DAG1, CADM1, AZGP1, TLN1, ITGA1, SEMA4A, PECAM1, RAB5C, APOD, NPTN, FASN, ROBO1, HLA-B, VIM, CD48, ADGRE1, S100A10, SLC4A7, ENTPD1, ADCY9, SLC43A2, PRNP, CXCR1, SLC26A6, FETUB, PGLYRP2, LGALS1, H3-4, SIRPA, ITGA2, AHNAK, SIGLEC10, CD93, PPIA, RPLP2, RPS4Y1, PC, LRRC25, ATP1B1, SLC44A2, MILR1, SLC6A6, TREM1, EVI2A, A1BG, SLC3A2, CD84, LAMP1, ALCAM, F11R, DMKN, ACTC1, ITGB2, LRP1, KNG1, CSPG4, SORT1, MYO1G, NCSTN, SLC39A14, HPX, LDHA, SLC1A5, VASN, CD244, THRAP3, C5AR1, PLEC, GNAI2, APOA2, RRBP1, CD47, FAM234A, ANXA5, HLA-DRA, C1RL, ADAM17, ADGRE2, PLAUR, HSP90AB1, LNPEP, RAC2, SERPINH1, UBC, CD300LF, TFRC, CEACAM4, ADAM15, LMNA, CD38, H2BC18, TUBA1B, EEF2, ATP1B3, ADAM10, SCARB1, CYBB, SERPING1, H2AC18, CD46, TMSB10, LILRB3, SIGLEC7, SIGLEC9, CD163, CAT, ABCG2, BCAM, ANO6, MMP15, HSPB1, BST1, CD82, ITGB7, HLA-C, CRISP3, PTAFR, CXADR, ST14, IFNGR1, SLC2A3, LILRB1, GCN1, EVI2B, SLC44A1, STEAP4, THBS1, CR1, L1CAM, SIGIRR, INSR, IGF2R, FGL2, MET, CD99L2, MCCC1, SLC38A1, PLXND1, PCCA, CLEC5A, ABCC4, SNTB2, C19orf38, MELTF, PLP2, CD37, AMBP, CALR, PRKCB, HSPA8, VNN2, EEF1G, RPS8, CD109, RPS12, ANXA1, SLC7A5, GSN, ACACA, HSPA5, ITGA5, ICAM1, CD14, SERPINA1, ADAMTSL4, HBB, TSPAN14, YWHAE, SERPINA7, HP, MPO, ITGAM, APOH, ITGAV, LILRA5, CNNM3, CALU, ROR2, CLEC4A, MSN, RPL22, ABCC1, CD58, CDC50A, TRPV2, HLA-DRB1, LTB4R, CAVIN1, CFL1, HSPA9, HSPE1, IL17RA, CDH10, LDLR, EGFR, FCGR2A, LILRB4, PTGFRN, GLIPR2, ARGLU1, FPR1, S100A4, SDC1, CD53, TLR5, ALDOA, CD86, PTPRA, RACK1, VSIR, JAK2, LY75, RPS18, SERINC1, FCGR1A, FLNA, M6PR, EPHB4, SLC6A9, LILRB2, STX11, RPN1, FAS, LIFR, MYL6, GGT1, BTN2A1, PILRA, ITGB1, RPL28, SLC1A4, ANPEP, GAPDH, PLXDC2, BCAP31, DDR1, CD99, ERBB2, ANTXR2, IL1RAP, AHSG, SLC39A10, LYZ, CD300A, SIGLEC5, UNC5B, PLXNC1, ATP1A1, CD70, PRDX1, TKT, RPS7, ABCB1, CD63, PVR, SLC52A2, PRKDC, ADCY7, PKM, HLA-A, PTPRS, SLC12A2, IGSF8, ATRN, SIRPB1, CALM1, TLR2, SRRM1, ITGA4, HNRNPA2B1, DSG2, SIRPB2, ECEL1, SELPLG, SCARB2, MCAM, CD101, SERPINF2, VNN1, CD2, TF, PODXL, FCN1, EMB, LILRA6, SLC43A3, NUCKS1, ITGA2B, ITGB3, CD33, SLC40A1, SLC12A6, SPN, ADGRG2, AXL

Column: 41598_2020_61356_MOESM2_ESM.xlsx-S1C-Gene_Symbol
Caption: membrane’, ‘extracellular’ or with a short Gene Ontology term as previously described13,14 (Supplementary Table **S1d**)  Supplementary table 1
Genes (506): PRKCSH, CD47, SLC38A2, L1CAM, ITGA2B, CANX, ANXA11, PTK7, CD44, FPR1, SERPINA1, ITGA6, ADGRG2, MCAM, PCBP3, SIRPB2, JAK2, ICAM5, HLA-B, SLC6A6, MEGF9, C19orf38, P4HB, CLDND1, IL27RA, C4B, TPBG, ADGRE3, CD55, AZGP1, ADCY7, CXADR, IGF1R, BCAM, CLPTM1, SLC12A7, PLXDC2, PDIA4, SLC3A2, ACTN1, BST2, TUBA1B, SLC1A4, INSR, HYOU1, SEMG1, ATP1B1, MYL6, NECTIN2, CD151, DAG1, SLC25A31, NRP1, CXCR1, PLXND1, MCEMP1, RFTN1, IL2RG, PKM, TMEM119, HSPA1B, CALR, MCCC1, IL1RAP, CDH13, ADGRE1, MELTF, PPIB, HLA-DRB5, LILRA6, SLC6A9, SIGLEC7, SLC25A3, ITGA11, NEO1, CD33, RPL22, EVI2A, FGR, TREM1, SLC29A1, SELPLG, IGF2R, ACTB, PTAFR, ICAM1, LILRB4, SLC2A3, CADM4, PDGFRB, CD93, SNTB2, SLC19A1, MYH9, LRG1, IGSF8, PTPRF, SCARB2, CD37, PCCA, DCBLD1, SIGLEC9, ENTPD1, APOD, PTPRJ, ECEL1, ITGA5, HLA-DRB1, PTPRS, NPM1, GLG1, GP5, HSPE1, S100A11, ATP5F1C, SERPINF2, MET, RPN1, ANTXR2, LGALS1, VNN1, HNRNPK, FKBP9, CRISP3, LILRA5, ADAM15, ITGB1, FKBP10, TLR4, PTPRA, CSF2RA, FCER1G, RPS3A, CALM1, CCR2, CD38, HSPB1, ATP1A1, SLC38A1, SCARB1, SERINC1, RNF149, RPS12, THBS1, PLEC, GGT1, FPR2, GBA1, BTN2A1, SUSD1, CLEC4A, CD101, DMKN, STT3A, ITGA3, SLC12A4, CD46, COL6A1, RPS20, ANXA1, RPS8, ADAM9, DDR1, HSP90B1, ICAM2, SEMA4A, JCHAIN, TICAM2, M6PR, AHNAK, ENG, LAIR1, SERPINH1, TSPAN14, FN1, CEACAM4, IL13RA1, MFGE8, VASN, ITGAL, ITGB7, ORAI1, EEF1G, PODXL, PACC1, PDIA3, CDC50A, CD36, IL17RA, GNAI2, PLPP3, PTPRE, MRC2, RPL28, SPINT2, CDH4, HSPD1, ANXA2, HLA-A, SLC52A2, TGOLN2, ARGLU1, YWHAZ, UBC, SLC43A3, FETUB, MSN, RAB5C, PTGFRN, HSPA8, CYBB, VNN2, MPO, PPIA, ITGB5, SDC1, SLC12A6, CD14, PILRA, ADAMTSL4, TNFRSF1B, BST1, LNPEP, ENPP1, HCK, LIFR, CD248, ACTC1, SLC7A5, CD200R1, FASN, SDF4, VSIR, CD63, DDR2, NOMO2, ABCG2, LILRB1, LAMP1, THBD, RPS14, MYO1G, H3-4, ADCY9, RPS7, CD6, ENO1, IFNGR1, YWHAE, LDLR, TKT, NUCKS1, CD300LF, FAP, BSG, CD59, MMP15, ANXA5, CD99, LMNA, YWHAQ, HLA-C, RRBP1, KIRREL1, CDCP1, KNG1, CD86, FMNL1, P3H1, SLC30A1, CEMIP2, FBLN1, AMBP, RAC2, PLP2, TXN, CLEC5A, ANXA6, MILR1, CD74, NCSTN, ITGA4, FCGR3A, TFRC, SLC7A1, EPHB4, ITGAV, GLIPR2, CAVIN1, SLC39A10, LY75, H2AC18, RPS18, SLCO3A1, ITGB3, SERPINA6, STK10, PRDX1, PLXNB2, STEAP4, SEMA4D, ROBO1, HBB, ITGAM, THRAP3, SERPINA7, SLC8A1, NEGR1, EGFR, TLR2, SLC43A1, PROCR, CD244, ROR2, UNC5B, PTPRC, LASP1, JAML, GNAI3, HP, GCN1, H1-5, COL6A3, PECAM1, ITGA2, CD82, TENM3, ANPEP, LYZ, RPL30, ABCC4, FGL2, STAB1, ATP5F1A, CD48, PLXNC1, NECTIN3, RPL5, MME, ITGA1, FCGR1A, STX11, NPTN, HLA-DRA, APOC3, CD58, HPX, FCGR2A, STXBP3, MOXD1, CP, ACACA, SLC43A2, EPHB2, ALPL, IGSF6, TPCN1, TLN1, CACNA2D1, SLC9A6, GAPDH, A1BG, FAS, C1RL, LY96, P2RX7, LRP1, POF1B, SLC12A2, SLC4A7, SLC40A1, RACK1, C5AR1, SEMA7A, CPM, S100A6, SIGLEC5, APOH, CD163, SLC44A2, PCDH17, AXL, FCAR, SLC4A2, ITGB2, FCER1A, ANO6, SRRM1, TLR5, HSP90AA1, CD53, SLC1A5, RPS3, ALDOA, LILRB3, VCP, GSN, CNNM3, LTB4R, APOA2, SIGLEC10, ITGAX, ADAM17, CDH10, SIGLEC14, FCN1, EEF2, SIRPA, CLEC12A, SERPING1, CD2, SORT1, CFL1, SLC9A1, SIRPB1, ATP1B3, TF, CADM1, YTHDF3, DPP4, CD276, SIGIRR, F11R, NPC1, LRRC25, COL1A1, TRPV2, BCAP31, PIEZO1, TNFRSF10C, ALCAM, TMSB10, H2BC18, PRKCB, SLC2A1, ADAM10, ICAM3, ATRN, SLC44A1, RPLP2, TUBB4B, FAM234A, SLC46A2, CD84, CD70, ABCC1, FLNA, SLC39A14, ACE, CSPG4, PC, PLAUR, CD109, PGLYRP2, HSP90AB1, ERP29, VCAN, HLA-E, EVI2B, AHSG, PSAP, TMC6, ST14, RPL13, HSPA5, CR1, GYPC, ERP44, NUCB1, PRKDC, CD99L2, AFM, ERBB2, PRNP, SLC26A6, HNRNPA2B1, ATP2A2, PVR, ADGRE2, PLXNA1, CAT, DSG2, SLC2A9, GPR183, NT5E, SLC26A2, KPNB1, HSPA9, PODXL2, GPR84, ABCB1, SPN, VIM, OSCAR, LILRB2, CALU, RPS4Y1, RCC2, EMB, S100A4, CCT8, CD300A, LDHA, S100A10, CXCR2, RECK

Column: 41598_2020_61356_MOESM2_ESM.xlsx-S1D-Gene_Symbol
Caption: membrane’, ‘extracellular’ or with a short Gene Ontology term as previously described13,14 (Supplementary Table **S1d**)  Supplementary table 1
Genes (364): THBS1, IL27RA, SLC4A2, NPTN, CEACAM4, VNN1, MSN, PTAFR, MEGF9, BTN2A1, CD59, GAPDH, CD244, CD200R1, SIGLEC10, FCER1A, CXCR1, SIGLEC9, VSIR, TLR4, HBB, PTPRE, ICAM5, TFRC, PDIA4, HPX, MMP15, LILRB3, ABCC1, NEGR1, ITGA5, PRNP, LNPEP, SLC19A1, SLC40A1, LYZ, PKM, RAC2, ITGB3, SERPINF2, SLC2A9, CXCR2, LILRB2, ADAM17, FCAR, ITGA11, DPP4, NT5E, IGSF6, PTPRC, GPR84, ENTPD1, CD53, HYOU1, CD36, CD74, UBC, CD99, FPR1, SERPINA1, CALR, VNN2, ANXA5, AHNAK, SIGLEC7, EGFR, INSR, TNFRSF10C, MCEMP1, ADGRE2, ICAM2, ADCY7, ADGRE3, CLDND1, ITGAM, CSF2RA, ACTB, IGF2R, SLC6A6, ABCC4, LRG1, ADAM10, CD82, CD300A, P4HB, CD44, THBD, CLEC12A, CD46, SERINC1, SLC44A1, FN1, GNAI3, IL13RA1, NEO1, FPR2, MME, C1RL, ITGA2B, ITGA2, PECAM1, SLC26A2, PDGFRB, MFGE8, FCGR2A, ORAI1, IL1RAP, CDCP1, LILRB1, NUCB1, S100A6, CSPG4, FAM234A, AHSG, OSCAR, SIRPA, EEF2, KIRREL1, ITGA4, PTPRA, VCAN, HSPA5, PLP2, L1CAM, RPS3, FLNA, MYH9, ITGB1, CD58, CD2, TLN1, SLCO3A1, ITGA6, SCARB1, ANXA2, HLA-B, CD14, LY75, HLA-DRB5, IL2RG, SIGLEC14, ALCAM, SEMA4A, TLR2, HLA-A, C19orf38, COL6A1, SLC4A7, PTK7, MILR1, PRDX1, GNAI2, CD101, VASN, ENG, SLC9A6, ENPP1, TMEM119, APOD, ANTXR2, COL1A1, RCC2, LAMP1, ITGAL, RECK, ATP1B3, CD48, GYPC, F11R, ALPL, MCAM, ATP1B1, SLC43A2, SEMA4D, SLC7A1, ITGA3, CLEC5A, HLA-E, TUBB4B, CD38, PPIA, VIM, TRPV2, TREM1, HSP90AB1, RFTN1, ICAM1, SLC12A7, CD163, SERPING1, DCBLD1, ROBO1, NECTIN3, TPCN1, HCK, A1BG, NECTIN2, SIRPB1, BST2, ADAM15, STK10, ADAM9, TNFRSF1B, CD47, S100A4, P2RX7, APOC3, SLC43A3, HLA-DRB1, FCGR1A, SPINT2, PLXNC1, PRKCB, SEMG1, CD276, ATRN, APOH, SLC44A2, PACC1, SLC38A2, ITGAX, NRP1, SLC12A2, CD86, ANXA1, ACE, GGT1, HP, BSG, IGF1R, CDH13, CLEC4A, CALU, FCER1G, DAG1, CD248, SLC1A4, SORT1, SLC1A5, CLPTM1, PLXNB2, ITGAV, CD37, GLG1, CD63, PLPP3, SLC39A10, SLC3A2, CD151, ADGRE1, STXBP3, FGR, TLR5, BST1, TF, HSPA8, HSP90B1, ITGB7, GP5, TICAM2, SEMA7A, STAB1, SLC39A14, ACTN1, SLC30A1, EVI2B, PLXND1, SLC9A1, CAT, LRP1, SLC25A3, EPHB2, FBLN1, MET, LRRC25, ERP44, ST14, CCR2, ANPEP, P3H1, JAML, CR1, CDC50A, SLC7A5, GPR183, CD6, ANO6, LGALS1, LY96, KNG1, SUSD1, SLC2A3, HLA-DRA, HSPD1, SELPLG, PILRA, PLXNA1, NPC1, ITGB5, LILRA6, TPBG, SIRPB2, NCSTN, C5AR1, FCN1, CD300LF, FAP, PSAP, M6PR, FETUB, COL6A3, C4B, ACTC1, STEAP4, LTB4R, PVR, SLC26A6, SLC46A2, ERP29, EVI2A, SIGLEC5, FAS, APOA2, MPO, CD93, ATP5F1A, LAIR1, EMB, SLC43A1, PLAUR, CD109, ITGA1, IL17RA, ICAM3, SERPINA6, SLC8A1, SLC12A6, SLC29A1, PDIA3, AZGP1, PTPRJ, LILRB4, PLEC, HLA-C, ITGB2, RAB5C, CPM, ATP2A2, SLC2A1, TSPAN14, CD33, CYBB, SLC12A4, ATP1A1, SPN, HSP90AA1, CDH4, CP, CD55, FMNL1, TGOLN2, IFNGR1, AFM, YWHAZ

Column: 41598_2020_61356_MOESM2_ESM.xlsx-S1E-Gene_Symbol
Caption: membrane’, ‘extracellular’ or with a short Gene Ontology term as previously described13,14 (Supplementary Table **S1d**)  Supplementary table 1
Genes (304): ATP1B1, SLC44A1, FCGR3A, LRG1, AHNAK, ITGB3, ANO6, HLA-E, A1BG, ACTB, ITGB2, AZGP1, MSN, CD46, HBB, PTPRF, EVI2B, PTAFR, ADCY9, M6PR, PACC1, SCARB1, EMB, SLC7A5, ALDOA, SLC30A1, TREM1, ATRN, HLA-C, HLA-DRB1, ITGB5, IFNGR1, SLC38A1, CD58, HSP90AA1, CLEC12A, CR1, DMKN, ITGA5, CD53, JAK2, AMBP, SERPINA1, CP, PCDH17, ABCG2, GAPDH, CD38, CD55, HCK, CDH10, DAG1, ANXA5, CD36, LTB4R, APOA2, UNC5B, HSP90B1, HSPA8, APOC3, APOD, EPHB4, HSPA5, CLEC5A, HLA-B, SLC1A4, CNNM3, AFM, ITGA2, FCGR1A, SIGLEC7, FAM234A, ITGA2B, LDLR, MCAM, EGFR, PLXNC1, S100A10, SLC2A1, S100A11, CD300LF, CYBB, LRRC25, CD99, CSF2RA, FLNA, STAB1, TLR2, PODXL2, S100A4, ADAM15, SELPLG, COL1A1, THBS1, ANXA2, ITGAV, PPIA, DSG2, GNAI2, PTPRS, RAB5C, ANXA1, ICAM1, ABCC4, EVI2A, INSR, BSG, FCN1, ABCB1, CD101, LILRB3, CD93, ITGA4, ICAM3, UBC, FAS, CEACAM4, DDR2, MET, ADAM10, ADGRE2, STEAP4, TLR5, BTN2A1, CD2, HSPD1, CD300A, ADGRG2, PRNP, ADCY7, CLEC4A, HPX, CD37, SERPINF2, CADM4, IGF2R, S100A6, HSPB1, CALM1, OSCAR, SLC3A2, SORT1, AHSG, CD63, LNPEP, PTPRA, ROBO1, PTGFRN, ACTC1, CD109, TF, NECTIN2, SIGLEC5, ITGAL, PRKCB, ERP44, ADAM17, ITGA1, IL17RA, CD48, CD14, BCAP31, CRISP3, FCGR2A, ITGAX, AXL, LILRA6, VSIR, L1CAM, PRDX1, LILRB2, CDC50A, HSP90AB1, SERPINA7, SLC12A6, VIM, SLC38A2, LIFR, ATP5F1A, ROR2, CADM1, FASN, PLP2, PIEZO1, LYZ, ST14, MILR1, ITGB1, C1RL, SLC44A2, LGALS1, PTPRJ, JCHAIN, PVR, PECAM1, SLC39A10, ERBB2, IL1RAP, SLC2A3, CALU, CD86, LILRB4, LILRB1, SLC26A6, SERINC1, SIGLEC10, SERPING1, PLEC, TFRC, SLC43A2, SLC43A3, CD44, SPN, GSN, SDC1, CD47, ADGRE1, SLC4A2, PLXND1, LRP1, CXCR1, SLC1A5, SEMA4A, SLC29A1, CD163, LAMP1, PROCR, ITGAM, RAC2, SLC4A7, CD70, ECEL1, ATP1A1, CFL1, ATP1B3, F11R, PLXNB2, BST1, IGSF8, SLC6A9, HLA-DRB5, DDR1, NCSTN, FETUB, PLAUR, ANTXR2, CAT, CSPG4, TGOLN2, C5AR1, VASN, CALR, VNN2, CD84, HLA-DRA, ICAM2, HP, APOH, SIRPB1, MMP15, SLC6A6, CXADR, TPCN1, C19orf38, SLC52A2, NPTN, FPR1, LY75, MELTF, ABCC1, VNN1, ENTPD1, PILRA, SLC39A14, CD33, SLC40A1, HLA-A, CD99L2, ALCAM, SIRPA, SIGLEC9, SLC12A2, MPO, KNG1, PODXL, BST2, TSPAN14, CD244, BCAM, TLN1, PTPRC, CD82, GGT1, SLC12A7, MYO1G, ITGB7, SLC8A1, PKM, KIRREL1, ANPEP, EEF2, ENO1, SIRPB2, TRPV2
